Paper: PMC7061691
Gene lists read by software from the paper's tables and supplementary files (Rummagene). Names were converted to human gene symbols, whatever the organism studied; row order is not kept.

Column: main.nxml--Gene
Genes (9): ALPL, BGLAP, COL1A1, RUNX2, SP7, SPARC, SPP1, STAT3, TNFRSF11B
